Paper: PMC10861880
Gene lists read by software from the paper's tables and supplementary files (Rummagene). Names were converted to human gene symbols, whatever the organism studied; row order is not kept.

Column: pnas.2312861121.sapp.pdf-1-Name
Genes (17): ALKBH5, FOXD3, FTO, G3BP1, GAPDH, HDAC1, HDAC2, HDAC3, KAT5, METTL14, METTL3, WTAP, YTHDC1, YTHDC2, YTHDF1, YTHDF2, YTHDF3

Column: pnas.2312861121.sapp.pdf-8-HDAC4
Genes (17): ATP1A4, ATP2B3, CACNA1G, HAT1, HDAC10, HDAC11, HDAC5, HDAC6, HDAC7, HDAC8, HDAC9, HTR3A, PDE1B, PKD1L3, PTK2B, SCN5A, TRPC6
